Paper: PMC11634586
Source: Rummagene, which extracts columns of genes from supplementary tables. Genes are given as human symbols even where the study used another organism, and not in the table's order.

Column: Table1.xlsx-Tables_S7-Tables_S7_The_60_potential_target_genes_of_CE_against_SCLC_identified_by_network_pharmacology
Genes (60): PLK4, PLK1, MAP2, CALCRL, BIRC3, MAOA, AGTR1, F11, SLC6A4, NR3C2, ACE, ATAD2, FDFT1, PARP1, ADRB2, TOP2A, IDI2, NEK2, ACVRL1, F3, ROS1, NR3C1, SQLE, TGM2, SCN3A, CCNA2, AURKA, TYMS, NMNAT3, TFPI, AKR1C3, F13A1, DPP4, SKP2, MGLL, FGR, ADRB1, CASP1, KDR, MMP2, LGALS3, UCK2, THRB, HMGCR, MVP, FGFR2, PTGER4, PRKCD, KIF11, EDNRA, PPARG, PRKCZ, BLM, IDI1, PIK3R1, CFD, CHRNA5, BLVRB, MAPT, ITGA8

Column: Table1.xlsx-Tables_S10-Tables_S10_The_330_differentially_expressed_genes_DEGs_identified_in_H1688_cells_after_treatment_of_CE_1_µM_for_24_hours
Genes (324): CA9, B3GNT8, CTSK, ADAM28, IL24, NEU4, WNT8B, ESM1, H2AC8, LFNG, CLEC11A, PKIB, NGFR, KRT14, CYP24A1, ALOXE3, ABCG1, CCL3, SLC1A1, TMEM86A, APOD, H1-4, ACAT2, ACTG2, KLF2, ZSWIM5, ANK1, HEPHL1, SP140, HDAC9, NR3C2, YPEL2, CSF3, ABTB1, PP2D1, THBS4, SLC13A5, AHNAK2, ENO2, BMF, CA12, CLDN18, FGFBP1, PIERCE2, H3C8, FCRLA, AKAP19, TCAF2, FNIP1, TMEM59L, SERPINB2, DLG2, ANKRD37, SPRR2A, HMOX1, SH3GL3, H1-1, FCHO1, IDI1, LZTS1, FAM167B, PPP1R3G, STARD4, PIP5K1B, ASAP3, TNFSF9, H4C16, INHBC, MLN, CDKN1C, H1-5, LYLDT1, CPA5, SLC5A2, INSL4, KPNA7, CPNE5, CD226, MSANTD1, FOLR3, SLC38A3, BNIP3L, CCRL2, SLC7A8, FOXA2, KRT3, TMEM154, SCD, HSD17B7, H2AC13, NATD1, FADS2, RND1, ABCA1, PCOLCE, ZNF883, SYT5, GRAPL, STC1, HEY1, H4C9, NDRG1, FIBIN, DHCR7, IGFN1, ST3GAL6, ALPP, KLHL24, APOBR, F13A1, LPCAT1, ACP7, KLK5, LURAP1L, FRMPD1, CERT1, CRCT1, IL6R, CCDC81, SCX, HTRA3, PDE1C, VNN1, NECAB2, TLL2, TG, H4C5, H4C12, OSR1, DHCR24, P2RY1, RDH11, PRR15, AQP3, EDN1, PPFIA4, KRT6C, SQSTM1, VLDLR, FAM110C, ADAMTS15, GLRX, FLRT1, SYCE1L, EDAR, TULP1, RNF225, CXCR6, BHLHE40, ZNF491, EVI2A, CDH8, CYRIA, KLLN, ALDH3B2, TM4SF19, LPIN1, TMPRSS11D, ACKR3, KRT13, GULP1, ENTPD3, IL37, PTGER4, RNASE7, IL36G, ITGB8, CLCN6, PAG1, RNF145, HMGCR, INHBA, TSPAN5, RRAGD, MYO7A, GREM1, CERS4, SWT1, KRT34, BEST1, PGAM2, LIPG, DLL4, GDF15, SQLE, GRIN1, TM4SF1, H2BC18, H3C2, IL16, AKR1C2, BTBD8, TRPV3, MDGA1, GBP4, SERPINB12, PID1, STX3, RHEBL1, TMEM270, NTNG1, CNTNAP2, TENM2, CTAGE9, LDLR, RORA, PF4, PSORS1C1, TTC39A, LAX1, PIK3IP1, FNDC11, MAP3K7CL, TLL1, HEATR4, ID2, AKR1C3, LOXL4, EGFL6, SCG5, PADI2, NPY4R, TAGLN, SLC2A3, COL9A2, ADHFE1, ADAMTS9, DAPK2, H2AC16, GEM, CLCNKA, SGK2, RDH5, PRRX2, NRG1, CLEC2B, IL13RA2, FGF1, PCDHGA1, SLC52A1, NRN1, HMGCS1, KLF9, HS3ST2, CCNG2, H2AC14, KRT5, KCNG2, FYB1, ATOH8, MUC2, GRK7, H4C2, MSMO1, SERPINB4, RASSF10, MME, EVI2B, LAMA1, CDK5R2, IGSF22, MYO15B, PPP1R15A, ALDOC, KRT4, H4C14, PNRC1, DEPP1, LY96, CACNB2, TMEM170B, MAP7D2, UCN, INSIG1, C4B, IL1RN, MAPK8IP2, BCL11B, RNASE4, TRIM54, KIAA0319, MMP1, CYP51A1, FOXC2, DDIT4, KIF17, SELENOW, APOBEC3H, H2AC20, PCSK9, PNCK, ZNF114, RIPK3, GAS2L2, PLK2, CAMK1G, LRRC75B, ORAI3, CLDN6, C7orf57, H1-3, PNPLA3, MTHFR, AKR1C1, HSD17B2, TCP11L2, SORBS1, ZNF488, ADORA1, MYLIP, GUCY2D, CLDN11, EPHA4, FDFT1, MYL9, WIPI1, FAM117A, HYAL1, SLC16A13, MVD, PRDM1, CDH10, TMEFF1, CREBRF
